Source: Rummagene, which extracts columns of genes from supplementary tables. Genes are given as human symbols even where the study used another organism, and not in the table's order.

Genes (6): AMACR, MCM2, MCM3, MCM4, PAM, SRF
Column: 1471-2156-10-70.nxml--Unnamed_0
Caption: = 0.05; 0.25 for a maximum of 100 permissible crosses. The data in Table **3**  Impact of mating schemes on selection parameters when ΔC = 1%, Nmax = 400 and h2 = 0.05RMPAMPAMCMMCM1MCM2MCM3MCM4

Paper: PMC2776599
